Paper: PMC8756549
Gene lists read by software from the paper's tables and supplementary files (Rummagene). Names were converted to human gene symbols, whatever the organism studied; row order is not kept.

Column: main.nxml--Gene
Caption: out of 22, 27% with pathogenic or likely pathogenic variants in other disease-associated genes (**Table 2**)  Summary of variants detected in individuals with differential diagnoses of RS in our in-house cohortFGD1PPP1CBPTPN11RAC3SH3PXD2Binherited–ARID1Bunknown
Genes (6): PTPN11, RAC3, FGD1, PPP1CB, SH3PXD2B, ARID1B
